Paper: PMC8897925 (part 2 of 3)
Source: Rummagene, which extracts columns of genes from supplementary tables. Genes are given as human symbols even where the study used another organism, and not in the table's order.

Column: 13072_2022_440_MOESM9_ESM.xlsx-S5B_Fib_Demethyl_Genebod_Promo-Gene_Symbol
Genes (147): ADGRL2, ADGRL3, AKAP10, ANKIB1, APBB1IP, ASAP1, ATOH8, ATP6V0A1, ATP6V1A, B3GNT5, BASP1, BFSP1, BFSP2, C1orf21, CARHSP1, CASTOR2, CCM2, CDC20, CDH4, CDK6, CDS1, CEP41, CMIP, CORO1C, CPEB3, CRCP, CRYBA4, CRYBB1, CRYGN, CTIF, CTNNA1, CTNNA3, CUX2, DAP3, DHRS11, DNAJB14, DRC3, DYNC1I1, EDNRB, EFR3B, EPB41, EPHX1, ERMN, FAM222A, FASTKD4, GLI2, GLS2, GNAS, GPR160, GRIN2A, GYPC, HSF4, ITPK1, KIF21A, KPNB1, KTN1, LARS2, LMO2, LMOD2, LRRC47, LRRC8C, LRRTM2, LYRM1, MAP2, MAP2K6, MAPKAPK3, MCF2L2, ME3, MFSD2B, MGRN1, MIMS2, MRPS7, MVK, NAA25, NCKIPSD, NFKBIA, NINJ2, NRBP2, NRCAM, NTNG2, PABPC1, PDZD2, PDZRN4, PGM1, PHETA1, PKDCC, PKP1, PKP4, PLEKHA2, PM20D1, PMP22, PPP2R2C, PPRC1, PRICKLE2, PRKAR2B, RANGAP1, RASSF10, RBM24, RBM38, RBPJL, RCAN2, RNF122, RSPO1, RTN4R, RUBCNL, SALL1, SASS6, SDK1, SDK2, SESN1, SFXN1, SH2D5, SH3KBP1, SLC25A17, SLC25A22, SLC41A1, SLC43A2, SNCG, SNPH, SOX13, SOX2, SPART, SPTBN1, SPTSSA, SPTY2D1, STAMBPL1, STAT4, SUCO, TBC1D22B, TIPE3, TIPRL, TMCC2, TMCC3, TMEM117, TMEM171, TMTC2, TPST1, TTC28, TTYH2, UBE2O, UBTD2, WDR45B, WDR54, WSCD1, XIRP1, YPEL5, YWHAG

Column: 13072_2022_440_MOESM9_ESM.xlsx-S5C_Epi_Demethyl_Genebod_Promo-Gene_Symbol
Genes (57): ACTN1, AMOTL1, ARHGAP31, ATXN7, BCLAF1, BNC2, CACNA1C, CADPS2, CAMK2D, CAMSAP2, CCNY, CDKN2C, CEP170, CFAP20DC, CHSY1, CNNM2, COL26A1, CYP2C18, DENND1A, DGCR2, DMD, DOCK1, DZANK1, FMN1, GPR161, GPR37, ITSN1, KCTD1, KIAA1549, LAMB1, LRP8, LTBP1, MCM9, MCTP2, MPPED2, NRARP, PDGFRA, PLEKHG1, PPP1R14C, PTPRO, RAPGEF4, RNF130, RYBP, SCAPER, SCN2B, SEZ6L, SF3B3, SLC1A2, SPRY2, STOX2, TENM4, TET1, TJAP1, TNS1, VASH2, ZC3H3, ZC4H2

Column: 13072_2022_440_MOESM9_ESM.xlsx-S5D_Fib_Methyl_Genebod_Promo-Gene_Symbol
Genes (211): ACAP3, ADAMTSL2, ADCY6, ADHFE1, ADIPOR1, ADRB2, ADSS1, AGAP3, ANK2, APBB1, ARFGAP1, ARHGEF26, ARHGEF37, ARID3A, ARSG, ASCC1, ASIC4, ASPNAT, ATF3, ATG4B, ATL1, ATP11C, ATP6V0D1, ATP8A2, BAG2, BMP2, BRINP1, BTBD19, CACNG4, CAPZA1, CAPZB, CBARP, CDC42SE1, CDH13, CDKL1, CHLSN, CLIC5, CNTF, CNTN1, COASY, COBL, COPS5, CPEB1, CRYBA1, CRYBB3, CTSA, CXXC4, CYRIB, DCAKD, DCLK1, DCN, DDHD1, DDHD2, DENND2B, DGKI, DGKQ, DNALI1, DOCK5, DUSP10, DUSP5, DYSF, EBF1, EIF1, EIF4E2, EMC8, FAIM2, FASTK, FBXO34, FGF22, FKBP1A, FKBP3, FTH1, GABRP, GADL1, GDI2, GDPD5, GHDC, GIT1, GLI1, GLRX, GNAO1, GPR50, GRIK3, GRM8, GRPEL2, HADHA, HCN3, HIPK3, HPCAL1, HS3ST2, HSPB1, HYDIN, IGSF9B, INPP5A, IQCH, KALRN, KCNC2, KIF1A, KIT, KXD1, LAMA5, LGI3, LHCGR, LIMD1, LINGO1, LRFN1, LSAMP, LZTR1, MAP2K3, MARK2, MEMO1, MICOS13, MID2, MPV17L2, MRM2, MRPL12, MRPL43, MSRA, MSRB1, MTMR14, MTX2, MYO18A, MYO1E, NCAN, NECTIN4, NEDD9, NEGR1, NGFR, NHS, NHSL3, NIBAN2, NOS1, NPEPPS, NT5C2, OCM2, OLFM1, OSBP2, OTUD7B, P2RY4, PCDH15, PEF1, PEPD, PGAP6, PHC2, PHPT1, PITPNM3, PLK3, PLXNA4, PNPLA7, POMGNT2, PPL, PPM1J, PPP3CC, PRKAB2, PSMA5, PSMD14, PXK, RAI2, RALYL, RANBP10, RAPGEF3, RARA, RBFOX3, REEP4, RELA, RHOBTB2, RMC1, RTKN, SAMTOR, SBK1, SCG2, SDCBP2, SELENOW, SIVA1, SKA2, SLC12A9, SMCO4, SMG6, SMPD3, SPOCK2, SRCIN1, ST3GAL2, ST3GAL4, ST6GAL1, ST8SIA5, STAC, STAM2, STAT3, STK32C, STK35, SYN3, SZT2, TBC1D14, TCFL5, TECTA, TEKT3, TEX264, THAP4, TMEM123, TMTC1, TOR4A, UBA52, UBE2B, USP14, VAMP4, VSIG1, WASF2, WIPF2, WNT5B, ZBTB45, ZBTB46

Column: 13072_2022_440_MOESM9_ESM.xlsx-S5D_Fib_Methyl_Genebod_Promo-Alternate_Gene_Symbol
Genes (10): ADCY5, ADSS1, C12orf57, CFAP410, CYRIB, FKBP1A, GDI1, NIBAN2, PAX5, RMC1

Column: 13072_2022_440_MOESM9_ESM.xlsx-S5E_Epi_Methyl_OnlyPromo-Gene_Symbol
Genes (182): ACSL1, ADAMTS3, ADAMTS8, ADGRD2, ADGRG1, ADPRS, AHDC1, ANKRD9, ANPEP, ARHGAP19, ARHGEF9, ATXN7, AUTS2, B3GAT2, BARD1, BCL2, BCL2L11, BCOR, BID, BLM, C1QTNF2, CACHD1, CADPS2, CASZ1, CCDC102A, CCDC3, CCDC92, CD81, CDH11, CDON, CENPM, CEP95, CGAS, CHPF, CHRAC1, CHRD, CHST3, CLIC3, CLSTN3, CNTFR, CREB3L2, CRYBB2, CSNK1G1, CYP11A1, CYTH1, DDR1, DDR2, DGKZ, DUSP14, EMILIN3, EML4, ENGASE, ENO1, ENPP6, ETNK2, EYA1, EYA4, FBXO45, FGD3, FOXO1, GEMIN6, GHR, GM2A, GNG2, GRK3, HDAC1, HES5, HEY1, HEYL, HIPK2, HKDC1, HLF, HSPA5, HSPB2, IFFO2, IGSF3, IL11RA, ILKAP, IPMK, ISM1, ISYNA1, JAG2, KANK1, KCNQ4, LAMA3, LDHA, LHFPL2, LIMS1, LMTK1, LOXL1, MAP4K4, MDK, MMD, MOB3C, MST1, MTCL2, MXRA8, MYCBPAP, MYL9, MYOC, NANOS1, NEMP2, NFIB, NOTCH2, NUMA1, OLFM3, OSBPL3, P3H4, PANK4, PIANP, POU2F1, PPP1R16B, PRIM1, PROCR, PTP4A3, PTPRF, PTPRS, R3HCC1L, RARG, RASGRF1, RBL1, RGS3, RIPOR1, SCUBE3, SDCBP, SEMA4B, SEMA5B, SESN2, SLC16A5, SLC17A5, SLC2A1, SLC2A10, SLC35F1, SLC38A2, SLC38A3, SLC39A14, SLC6A6, SLC7A2, SMARCD2, SNED1, SORCS2, SPRY1, SRC, SRSF5, ST3GAL5, ST3GAL6, STK38, STOX2, STRA6, TAGLN, TCF3, TENM3, TINAGL1, TLE2, TLL1, TMC6, TMEM150C, TNFRSF1A, TNK2, TOP2A, TP53INP1, TP53RK, TRAF4, TRPM1, TUBA3E, UNC119, USP36, USP43, VANGL2, VASN, VEGFA, VWA5B2, WDR31, WDR76, WFIKKN1, WNT2B, WTIP, ZNF362, ZNF385C, ZNF423, ZNF609, ZNF710

Column: 13072_2022_440_MOESM9_ESM.xlsx-S5F_Fib_Demethyl_OnlyPromo-Gene_Symbol
Genes (29): AKAP10, BASP1, CDK6, CORO1C, CRCP, CRYBA4, CRYBB1, CUX2, ERMN, FAM222A, GNAO1, HSF4, LMOD2, MAP2K6, MIMS2, NFKBIA, NHSL3, NINJ2, RASSF10, RBPJL, SLC25A17, SLC41A1, SOX2, SPART, SPTBN1, STAT4, TMEM171, TPST1, VSIG1

Column: 13072_2022_440_MOESM9_ESM.xlsx-S5G_Epi_Demethyl_OnlyPromo-Gene_Symbol
Genes (13): ACTN1, ARHGAP31, CACNA2D2, CAMK2D, CEP170, DGCR2, GPR161, LRP8, NFATC1, NRARP, PDGFRA, RASAL2, TET1

Column: 13072_2022_440_MOESM9_ESM.xlsx-S5H_Fib_Methyl_OnlyPromo-Gene_Symbol
Genes (47): ADHFE1, ARSG, ASCC1, ASIC4, ATG4B, BMP2, CAPZA1, CAPZB, COASY, COPS5, CTSA, DCLK1, DNALI1, EIF1, FASTK, FTH1, HSPB1, LHCGR, LINGO1, MICOS13, MRPL43, MSRA, MYO18A, NCKIPSD, NGFR, NIBAN2, NT5C2, OCM2, PEF1, PHPT1, PLK3, PPL, PRKAB2, RAI2, RARA, REEP4, RTKN, SALL1, SBK1, SPOCK2, ST3GAL2, TCFL5, UBA52, VAMP4, WASF2, WIPF2, ZBTB46

Column: 13072_2022_440_MOESM7_ESM.xlsx-S3A_Epi_pref-Gene_symbol
Caption: to epithelial cells (log2FC < − 0.4, q < 0.05) (Fig. 3A, Additional file **7**)  Additional file 7: Table S3. Differentially expressed genes between lens epithelial cells and fiber cells. A Epithelial preferred genes (FPKM log2FC < − 0.4, q < 0.05), B Fiber preferred genes (FPKM log2FC > 0.4, q < 0.05). C Non-differentially expressed genes
Genes (2494): A2ML1, AADAC, AATF, ABCA2, ABCA4, ABCB11, ABCB9, ABCC6, ABCC8, ABCC9, ABCG1, ABCG4, ABHD17C, ABHD18, ABHD2, ABHD6, ABI3BP, ABL1, ABL2, ACAD8, ACE2, ACER3, ACKR3, ACOT9, ACSF2, ACSL1, ACSL4, ACTL6A, ACTN1, ACTR5, ACVR2A, ADAM11, ADAMTS10, ADAMTS13, ADAMTS14, ADAMTS17, ADAMTS3, ADAMTS5, ADAMTS6, ADAMTS8, ADAMTSL3, ADARB1, ADCK2, ADCY3, ADGRA1, ADGRA3, ADGRB1, ADGRD2, ADGRG1, ADNP2, ADORA2A, ADPGK, ADPRHL1, ADPRS, ADRA1B, ADSS2, AEBP1, AFF1, AFF2, AGBL1, AGGF1, AGL, AGO1, AGO2, AGRN, AGXT, AHDC1, AKAP11, AKAP12, AKAP7, AKAP9, AKR1B10, ALAD, ALB, ALCAM, ALDH18A1, ALDH1L2, ALDH4A1, ALDH7A1, ALG12, ALPL, ALYREF, AMOTL1, AMOTL2, AMPD2, AMPD3, AMY1A, ANAPC5, ANGPTL2, ANGPTL3, ANGPTL4, ANKDD1A, ANKH, ANKRD13B, ANKRD29, ANKRD50, ANKRD6, ANKRD9, ANKS1B, ANKS6, ANLN, ANO5, ANO6, ANP32B, ANPEP, ANTXRL, ANXA11, ANXA5, AOX1, AP1S2, APAF1, APCDD1, APOA1, APOD, APP, APPL2, AQP11, AQP4, ARG2, ARHGAP11B, ARHGAP19, ARHGAP28, ARHGAP31, ARHGAP39, ARHGAP42, ARHGAP8, ARHGDIB, ARHGEF12, ARHGEF17, ARHGEF3, ARHGEF39, ARHGEF6, ARHGEF9, ARID1B, ARID2, ARL4A, ARL4C, ARMC9, ARNT2, ARPP21, ARSK, AS3MT, ASAP3, ASB13, ASNS, ASPG, ASPM, ASS1, ASTN1, ASTN2, ASXL1, ATAD1, ATAD2, ATAD5, ATF4, ATF7IP, ATIC, ATOX1, ATP10D, ATP11A, ATP1A1, ATP1B3, ATP2A2, ATP2B1, ATP2B4, ATP8A1, ATR, ATRNL1, ATRX, ATXN1, ATXN7, AURKAIP1, AUTS2, AXL, B3GALNT1, B3GAT2, B3GLCT, B4GALT1, B4GALT6, B9D1, BACE2, BAIAP2, BAK1, BARD1, BAZ1B, BAZ2B, BBS12, BBS4, BBS5, BBS7, BBS9, BCAT1, BCKDHB, BCL10, BCL11A, BCL2, BCL2L11, BCL6, BCL9, BCL9L, BCLAF1, BCOR, BCR, BEGAIN, BFAR, BICC1, BICD2, BID, BIK, BIRC5, BLM, BLTP3A, BMAL2, BMF, BMP2K, BMP6, BMPR1B, BMS1, BNC2, BOC, BORA, BORCS5, BPTF, BRCA1, BRCA2, BRD10, BRD8, BRI3BP, BRINP2, BRIP1, BRSK1, BRWD1, BSN, BTBD6, BTG2, BUB1, BUB1B, BUB3, C11orf52, C12orf75, C17orf58, C19orf44, C1QTNF2, C1QTNF4, C1QTNF6, C1QTNF7, C1R, C1orf198, C3orf70, C4BPA, C4orf33, C6orf132, CA2, CA6, CA9, CAAP1, CAB39L, CABLES1, CABP2, CABP7, CACHD1, CACNA1C, CACNA1D, CACNA2D2, CACNA2D3, CADM1, CADM3, CADPS2, CALML4, CAMK1D, CAMK2D, CAMKK1, CAMKK2, CAMSAP2, CAPN1, CAPN11, CAPN15, CAPN2, CAPN5, CARMIL1, CASD1, CASK, CASKIN2, CASP2, CASP3, CASP6, CASTOR1, CASZ1, CBX1, CBX3, CBX5, CC2D1B, CC2D2A, CCAR1, CCDC102A, CCDC12, CCDC14, CCDC18, CCDC191, CCDC3, CCDC47, CCDC77, CCDC85A, CCDC88C, CCDC92, CCN1, CCN2, CCNA2, CCNB1, CCNB3, CCND1, CCNE1, CCNE2, CCNF, CCNJL, CCNY, CCPG1, CCSAP, CD109, CD200, CD2AP, CD40, CD59, CD80, CD81, CDC42SE2, CDC45, CDC7, CDCA3, CDCA7, CDCA7L, CDH11, CDH20, CDH6, CDH7, CDH8, CDK1, CDK14, CDK15, CDK2, CDK2AP1, CDKL5, CDKN2AIP, CDKN2C, CDO1, CDON, CDR2, CDR2L, CDT1, CECR2, CELF2, CELF5, CELSR2, CENPC, CENPE, CENPF, CENPI, CENPK, CENPL, CENPM, CENPN, CENPO, CENPP, CENPQ, CENPU, CENPW, CENPX, CEP15, CEP162, CEP164, CEP170, CEP192, CEP250, CEP290, CEP55, CEP76, CEP78, CEP85, CEP85L, CEP89, CEP95, CER1, CERCAM, CERK, CERS1, CETP, CFAP20DC, CFAP44, CFAP65, CFAP68, CFAP69, CFAP91, CFI, CGAS, CHAC1, CHAF1A, CHAF1B, CHD4, CHD7, CHDH, CHGB, CHIC2, CHID1, CHKA, CHMP4C, CHN1, CHPF, CHRAC1, CHRD, CHRDL1, CHRM3, CHRNA5, CHRNB3, CHST1, CHST11, CHST14, CHST3, CHST6, CHST9, CHSY1, CHSY3, CHTF18, CHTF8, CILK1, CILP, CIP2A, CISH, CITED4, CKAP2, CKAP4, CKLF, CLCN6, CLDN12, CLDN5, CLIC3, CLMP, CLSPN, CLSTN1, CLSTN2, CLSTN3, CLVS2, CLXN, CMSS1, CMTM3, CMTM4, CMTM6, CNGA3, CNKSR2, CNMD, CNNM2, CNOT12, CNST, CNTFR, CNTN3, CNTN5, CNTRL, COBLL1, COL12A1, COL1A2, COL26A1, COL27A1, COL2A1, COL4A1, COL4A2, COL4A3, COL8A2, COL9A1, COLEC12, COLGALT2, COMMD10, CP, CPA6, CPAP, CPLANE1, CPM, CPN1, CPNE2, CPNE3, CPNE8, CPSF6, CPXM1, CPXM2, CPZ, CRABP2, CRACDL, CRACR2B, CRB2, CREB1, CREB3L1, CREB3L2, CREBBP, CRELD2, CRIM1, CRISPLD2, CRTAC1, CRY1, CRYBB2, CRYGS, CSGALNACT2, CSMD2, CSMD3, CSNK1E, CSNK1G1, CSRNP1, CSRNP2, CSRP2, CTBP1, CTBP2, CTCF, CTH, CTNND1, CTNND2, CTSH, CTSO, CTSS, CTSV, CTTN, CTTNBP2, CUX1, CXCL12, CYP11A1, CYP1A1, CYP1B1, CYP26A1, CYP26B1, CYP26C1, CYP2C18, CYSTM1, CYTH1, CYTL1, DAAM1, DAAM2, DAB1, DAB2, DACT1, DAGLA, DAO, DAP, DAPK3, DAPP1, DBT, DBX2, DCK, DCP1A, DCT, DCTD, DDAH1, DDO, DDOST, DDR1, DDR2, DDX11, DDX46, DDX51, DEGS1, DENND11, DENND1A, DENND2A, DENND2C, DENND6A, DEPDC1, DEPDC1B, DERL3, DGCR2, DGKZ, DHDDS, DHFR, DHODH, DHRS7, DHTKD1, DHX37, DIAPH3, DIO2, DIP2A, DIP2C, DIPK1A, DIS3, DISC1, DISP1, DISP3, DIXDC1, DKC1, DKK1, DKK2, DLG1, DLG5, DLGAP1, DLGAP2, DLGAP5, DLK2, DMD, DMRTA2, DNA2, DNAAF6, DNAAF9, DNAH1, DNAJC10, DNAJC24, DNMT3B, DOC2B, DOCK1, DOCK10, DOCK9, DOK4, DONSON, DPF3, DPM2, DPP10, DPP6, DPY19L3, DRAM1, DRC10, DRC7, DRC9, DSCC1, DST, DTL, DTNA, DTX3L, DUSP14, DUSP29, DUSP6, DUSP7, DUT, DYNC2H1, DYNC2I1, DZANK1, E2F1, E2F5, E2F7, E2F8, E4F1, ECE1, ECM2, ECRG4, ECT2, EDEM1, EDEM3, EDNRA, EEA1, EEF1A2, EEF1AKMT1, EEIG1, EFEMP1, EFHD1, EFNA5, EFNB2, EFR3A, EFTUD2, EGFR, EGR1, EHHADH, EHMT1, EIF3B, ELK3, ELMOD2, ELOVL3, ELOVL7, ELP3, EMB, EME1, EMILIN2, EMILIN3, EML1, EML4, ENGASE, ENO1, ENPP6, ENTPD1, ENTPD2, ENTPD3, ENTPD4, EP300, EPB41L2, EPB41L3, EPB41L4A, EPB41L5, EPB42, EPC2, EPHA4, EPHB2, EPHB6, ERBB2, ERC2, ERCC5, ERCC6L, ERH, ERI2, ESCO2, ESM1, ESPL1, ESYT2, ETNK2, EVI2A, EVI5, EXO1, EXOC3L1, EXOG, EXTL1, EYA1, EYA2, EYA4, EZH2, F2R, FAAH, FAAP24, FABP3, FADD, FADS1, FAM110B, FAM110C, FAM114A1, FAM131B, FAM133B, FAM135A, FAM13B, FAM161B, FAM168B, FAM171A1, FAM177A1, FAM184A, FAM20B, FAM241A, FAM43A, FAM76B, FANCA, FANCG, FANCI, FANCM, FARP1, FARS2, FASTKD1, FAT4, FBLN1, FBLN7, FBN1, FBN2, FBN3, FBP1, FBXL15, FBXL18, FBXL2, FBXL22, FBXO32, FBXO39, FBXO45, FBXO5, FCRL4, FEZ2, FGD3, FGD6, FGF10, FGF13, FGF19, FGF7, FGFBP2, FGFR2, FGFR3, FGFRL1, FGR, FHDC1, FHIP1A, FHIP2A, FHL3, FHOD3, FIGNL1, FIGNL2, FILIP1, FILIP1L, FKBP10, FKBP14, FKBP15, FKBP4, FKBP7, FKBP9, FLRT2, FLRT3, FLT4, FLVCR1, FMN1, FMN2, FMO3, FN1, FNDC3A, FNDC3B, FNDC9, FNIP2, FOSL2, FOXG1, FOXM1, FOXO1, FOXO3, FOXP1, FOXP2, FOXRED2, FRAS1, FREM1, FREM2, FRMD1, FRMD3, FRMD4B, FRMD7, FRMPD4, FRRS1, FRY, FSCN1, FSHB, FSTL1, FUBP1, FUBP3, FUCA2, FZD10, FZD2, FZD7, G0S2, G2E3, G6PC2, GAB2, GABPB1, GALC, GALM, GALNS, GALNT11, GALNT12, GALNT16, GALNT17, GALNT18, GALNT2, GALNT3, GAR1, GART, GAS2L3, GASK1B, GATD3, GCH1, GCHFR, GCLC, GDF3, GDPD4, GEM, GEMIN6, GEN1, GHR, GIN1, GINM1, GINS1, GINS2, GJA1, GK5, GLB1, GLDC, GLE1, GLG1, GLI3, GLIPR2, GLIS3, GLT8D1, GLUL, GLYCTK, GM2A, GMFB, GMPR, GNB1, GNB3, GNB5, GNE, GNG10, GNG2, GNPDA2, GNPTAB, GOLGA1, GOLGA4, GOLGB1, GPC1, GPC4, GPD1L, GPER1, GPI, GPM6A, GPNMB, GPR137B, GPR153, GPR161, GPR162, GPR171, GPR18, GPR183, GPR20, GPR27, GPR34, GPR37, GPR39, GPR82, GPR87, GPSM1, GPX7, GPX8, GRAMD2B, GREB1, GREM2, GRHL3, GRIA1, GRIK4, GRIN2B, GRIN3A, GRK3, GRK6, GRM4, GSDME, GSN, GTSE1, H1-10, H2AJ, H2AZ2, H3C10, HACD4, HACE1, HAPLN3, HAUS1, HAUS3, HAUS6, HDAC1, HDAC11, HDAC2, HDAC4, HDAC7, HDDC2, HDGFL2, HDGFL3, HEBP1, HEBP2, HECW2, HELB, HELZ, HELZ2, HERC3, HERPUD1, HES1, HES5, HESX1, HEXA, HEY1, HEY2, HEYL, HGD, HHAT, HIBADH, HIF1A, HIP1, HIPK1, HIPK2, HIVEP2, HIVEP3, HJURP, HKDC1, HLF, HMBOX1, HMCN1, HMG20A, HMGA2, HMGB1, HMGB2, HMGB3, HMGN2, HMMR, HNMT, HNRNPA0, HNRNPA1, HNRNPA2B1, HNRNPA3, HNRNPAB, HNRNPH1, HNRNPH3, HNRNPK, HNRNPLL, HNRNPM, HNRNPU, HNRNPUL1, HOMER1, HOOK1, HPGDS, HS3ST1, HS6ST1, HSD17B7, HSDL1, HSP90AB1, HSP90B1, HSPA12A, HSPA14, HSPA5, HSPB2, HTR1B, HTR1D, HTR4, HTR6, HTR7, HTRA3, HYAL1, HYAL2, HYOU1, ICA1, ID2, ID3, IFFO1, IFFO2, IFI35, IFIT5, IFNAR1, IFT140, IFT172, IFT81, IGDCC4, IGFBP3, IGFBP4, IGFBP7, IGSF3, IKBIP, IKZF2, IL11RA, IL17RD, IL18, IL1RAPL2, ILDR1, ILF3, ILKAP, IMMP1L, IMPA2, INCENP, INF2, INHBB, INO80D, INPP4A, INPP4B, INPP5E, INSIG2, INSYN2A, INTS14, INTS4, INTU, IPMK, IQGAP1, IQGAP3, IQSEC3, IRF2BP2, IRF2BPL, IRF6, IRF8, IRS1, ISLR, ISLR2, ISM1, ISM2, ISOC1, ISYNA1, ITFG2, ITGA3, ITGB3BP, ITGB8, ITM2C, ITPKA, ITPKB, ITPR1, ITPRIPL2, ITSN1, JADE3, JAG2, JAK2, JAZF1, JDP2, JMJD1C, JPH1, KANK1, KANSL1L, KAT6B, KATNAL2, KATNB1, KATNIP, KAZALD1, KCND3, KCNIP4, KCNJ13, KCNJ8, KCNMA1, KCNMB1, KCNQ4, KCNRG, KCNT1, KCNV1, KCTD1, KCTD14, KCTD15, KCTD17, KDELR3, KDF1, KDM2A, KDM2B, KDM3A, KDR, KERA, KHDRBS1, KIAA0586, KIAA1328, KIAA1549, KIAA1671, KIF13A, KIF13B, KIF15, KIF18A, KIF18B, KIF21B, KIF23, KIF27, KIF2C, KIF4B, KIF7, KIF9, KIRREL1, KLB, KLHDC4, KLHL1, KLHL13, KLHL14, KLHL17, KLHL18, KLHL3, KLHL35, KLHL41, KMT5B, KNSTRN, KPNA2, KRT19, KYNU, L3HYPDH, L3MBTL1, LACTB2, LAMA3, LAMA4, LAMB1, LAMB3, LAMP5, LANCL3, LAPTM4B, LARGE1, LARGE2, LARP1, LBH, LBR, LCA5, LCAT, LCK, LCT, LDHA, LDLRAD3, LEF1, LEMD2, LGALS3, LGALSL, LGI1, LGR4, LGR5, LHFPL2, LIFR, LIG1, LIG3, LIMS1, LIN52, LIN9, LIPG, LMAN1, LMCD1, LMF2, LMNA, LMNB1, LMTK1, LNP1, LNPEP, LNX1, LONRF1, LOXL1, LPAR3, LPAR4, LPCAT1, LPGAT1, LPIN2, LPL, LPP, LRBA, LRCH3, LRIG1, LRIG2, LRIG3, LRP1, LRP1B, LRP2, LRP3, LRP6, LRP8, LRRC31, LRRC34, LRRC38, LRRC4C, LRRCC1, LRRN3, LRRTM4, LRTOMT, LSM14B, LTBP1, LTBP2, LURAP1L, LY6E, LYN, LYPD1, LYSMD4, LYST, M6PR, MAB21L1, MAB21L4, MACROH2A2, MAD2L1, MAGI1, MAL2, MAML2, MAML3, MAN2A1, MANSC1, MAOA, MAOB, MAP3K1, MAP3K13, MAP4K3, MAP4K4, MAP6, MAPK14, MAPKBP1, MARCHF1, MARCKS, MATCAP1, MATN2, MBTD1, MBTPS1, MCAM, MCM10, MCM2, MCM3, MCM4, MCM5, MCM6, MCM9, MCOLN2, MCTP1, MCTP2, MCUB, MDFIC, MDGA2, MDK, MDM2, MECOM, MED12, MEF2A, MEGF9, MEIS1, MELK, MESD, METRNL, METTL14, METTL24, METTL8, MEX3B, MFAP1, MFAP2, MFAP3L, MFF, MFGE8, MFSD8, MGAT3, MGAT4A, MGP, MGST1, MICAL3, MID1, MIF, MINDY4, MIPOL1, MIS18BP1, MITD1, MKS1, MLH1, MLLT3, MMD, MMS22L, MOB3C, MOCS3, MOSMO, MOV10L1, MPDZ, MPHOSPH8, MPLKIP, MPP7, MPPE1, MPPED2, MPRIP, MPV17, MRPS6, MRTFB, MSH2, MSI2, MST1, MSTO1, MSX1, MT-ATP6, MT-ATP8, MT-CO1, MT-CO2, MT-CO3, MT-CYB, MT-ND1, MT-ND2, MT-ND3, MT-ND4, MT-ND4L, MT-ND5, MT-ND6, MTA2, MTAP, MTCL2, MTDH, MTF2, MTFR2, MTHFD1L, MTMR10, MTMR3, MTRF1L, MTSS2, MTUS1, MUSK, MXRA7, MXRA8, MYBL1, MYCBPAP, MYCL, MYCN, MYD88, MYDGF, MYEF2, MYH10, MYH11, MYL9, MYLK, MYO18B, MYO5A, MYO5C, MYOC, MYOM3, MYRF, N4BP2L1, N4BP3, NAB1, NAGPA, NAIF1, NALCN, NANOS1, NAPRT, NARS2, NASP, NAV1, NAV2, NAV3, NBEAL2, NBL1, NCAM1, NCAPD2, NCAPD3, NCAPG, NCAPG2, NCK1, NCKAP5, NCMAP, NCOA3, NCOA5, NCSTN, NDC1, NDC80, NDE1, NDFIP2, NDNF, NDST1, NDST3, NECTIN3, NEDD1, NEIL1, NEK1, NEK2, NEK3, NEK5, NEK6, NEK7, NEK8, NEMP2, NENF, NEO1, NET1, NEURL1, NFATC1, NFIB, NFIL3, NFIX, NFKB2, NFYB, NHERF2, NHSL2, NID1, NIN, NKD1, NKTR, NLGN1, NLGN3, NME1, NME3, NMI, NMRK2, NOL6, NOL8, NOLC1, NONO, NOP58, NOS1AP, NOTCH1, NOTCH2, NOVA1, NOX4, NPAS3, NPM1, NPR2, NPR3, NPY2R, NPY4R, NPY5R, NR3C1, NR6A1, NRARP, NREP, NRF1, NRIP3, NRK, NRP1, NRP2, NRXN3, NSA2, NSD2, NSG2, NSL1, NT5DC3, NT5M, NTAQ1, NTN3, NTN4, NTNG1, NTRK3, NUCKS1, NUCLEOLIN, NUDT14, NUDT5, NUF2, NUMA1, NUP188, NUP205, NUP214, NUSAP1, NWD2, NXPH2, OBI1, OFD1, OGN, OGT, OLFM3, OLFML2A, OLFML3, OMA1, OMG, OPN3, OPN4, OPTC, ORC1, OSBPL3, OSBPL6, OSBPL8, OTULIN, OXCT1, P2RY14, P3H1, P3H2, P3H3, P3H4, P4HA2, P4HA3, P4HB, PACS1, PAK1, PAK5, PALS1, PAM, PANK1, PANK4, PANX1, PAPPA, PARD3B, PARD6G, PARN, PARP12, PARP4, PARP8, PARPBP, PASK, PAX6, PAXIP1, PBK, PBLD, PBRM1, PCBP3, PCBP4, PCDH1, PCDH18, PCDH19, PCDH7, PCDH9, PCDHAC1, PCIF1, PCM1, PCNA, PCNT, PCNX1, PCNX4, PCSK5, PCSK7, PDCD2L, PDE10A, PDE4D, PDE7A, PDE9A, PDGFC, PDGFRA, PDGFRL, PDIA3, PDIA5, PDIA6, PDK1, PDK4, PDLIM5, PDLIM7, PDP2, PDXK, PECAM1, PER2, PFKFB2, PFKFB4, PFKM, PFKP, PGAP1, PGGHG, PGM5, PHACTR1, PHC3, PHF19, PHF2, PHIP, PHLDB1, PHLDB2, PHLPP1, PHTF1, PI15, PIANP, PIAS2, PIBF1, PID1, PIGA, PIGM, PIGQ, PIGS, PIK3C2G, PISD, PITPNC1, PITPNM1, PIWIL1, PKN1, PKNOX1, PKP2, PLA2G10, PLAG1, PLAT, PLBD1, PLCB1, PLCB4, PLCD1, PLCE1, PLCG1, PLCG2, PLCH1, PLCL2, PLCXD1, PLD1, PLD5, PLEKHA6, PLEKHD1, PLEKHG1, PLEKHH2, PLEKHO1, PLIN4, PLK1, PLK2, PLK4, PLOD1, PLOD2, PLPP1, PLPP2, PLPPR5, PLTP, PLXNA2, PLXNB1, PLXNB2, PLXNC1, PLXND1, PMEPA1, PNN, POC1A, POC1B, PODXL, PODXL2, POF1B, POFUT1, POFUT2, POGLUT1, POGLUT2, POGZ, POLA1, POLD3, POLE, POLE3, POLG, POLG2, POLQ, POLR1B, POLR2B, POMT1, POPDC1, POT1, POU2F1, PPAT, PPFIA1, PPFIA2, PPFIBP1, PPIB, PPIC, PPIG, PPIP5K2, PPM1K, PPP1R14C, PPP1R16B, PPP1R36, PPP1R3E, PPP1R9B, PPP2R3A, PPP2R3B, PPP4R1, PRCP, PRDM10, PRDM11, PREX2, PRIM1, PRIM2, PRIMPOL, PRKAA2, PRKCA, PRKCD, PRKG2, PRKX, PRMT8, PROCR, PROM1, PROSER1, PRPF38A, PRPF38B, PRPF39, PRPF8, PRPS2, PRR5, PRR5L, PRRC1, PRRC2B, PRSS12, PRXL2C, PSAP, PSAT1, PSD2, PSIP1, PSMC3IP, PSPC1, PSPH, PSTPIP1, PTBP1, PTBP3, PTCH2, PTGER3, PTGFRN, PTGR1, PTGS1, PTMA, PTP4A3, PTPN1, PTPN13, PTPN14, PTPRD, PTPRE, PTPRF, PTPRG, PTPRJ, PTPRM, PTPRO, PTPRS, PTPRZ1, PTTG2, PUM2, PUS10, PXDNL, PYCR1, QPCT, QSER1, QSOX1, QTMAN, R3HCC1L, R3HDML, RAB11FIP2, RAB13, RAB3IL1, RAB8B, RABIF, RABL3, RACGAP1, RAD18, RAD21, RAD50, RAD51, RAD51B, RAD54B, RAD54L, RADX, RALGAPA1, RALGPS1, RAMP3, RANBP2, RAP1GAP, RAP1GDS1, RAPGEF4, RAPGEFL1, RARG, RASA3, RASAL2, RASD1, RASGEF1C, RASGRF1, RASGRP1, RASL11A, RASL11B, RASSF3, RASSF7, RASSF9, RBBP7, RBBP8, RBFOX2, RBL1, RBM15, RBM25, RBM26, RBM33, RBM8A, RBMXL1, RBP3, RBP5, RCAN3, RCC1, RCC2, RCN1, RCN2, RCOR1, RCOR3, RDH10, RECK, RECQL5, REEP1, REEP5, REL, RELCH, RELL1, RELN, RELT, REPS2, RERG, RETSAT, REXO5, RFC1, RFTN1, RFWD3, RFX3, RGMA, RGS10, RGS2, RGS3, RGS7BP, RHBDD1, RHBDF1, RHBG, RHOBTB1, RHOJ, RHPN2, RICTOR, RIDA, RIF1, RIMKLB, RIPK1, RIPOR1, RIPOR3, RLBP1, RMP64, RNASEL, RNASET2, RND2, RND3, RNF111, RNF130, RNF168, RNF169, RNF180, RNF217, RNF43, RNPC3, RNPEP, ROBO2, ROCK2, ROR1, ROR2, RP2, RPE65, RPGRIP1L, RPH3AL, RPL21, RPL23, RPS6KA3, RPS6KA5, RREB1, RRM1, RRM2, RRP15, RRP9, RSBN1, RSF1, RSRC2, RTTN, RUNX1T1, RXRA, RYBP, RYK, RYR3, S1PR3, SACK1G, SACK1H, SACS, SAE1, SAMD11, SAMD12, SAMD14, SAMD7, SAMHD1, SANBR, SAPCD2, SARDH, SART3, SATB1, SAXO6, SCAMP5, SCAPER, SCARB2, SCARF2, SCLT1, SCN2A, SCN2B, SCNN1A, SCPEP1, SCRG1, SCRT2, SCUBE1, SCUBE2, SCUBE3, SDC1, SDC4, SDCBP, SDCCAG8, SDF4, SDHAF4, SEC11A, SEC22A, SEC24D, SEC61A1, SELENBP1, SELENOP, SEMA3A, SEMA3C, SEMA3F, SEMA3G, SEMA4B, SEMA4D, SEMA4G, SEMA5B, SEMA6A, SEMA6B, SEMA6D, SEMA7A, SEPHS1, SEPTIN11, SEPTIN5, SEPTIN9, SERINC5, SERPIND1, SERPINF1, SERPING1, SERPINH1, SERPINI1, SERTAD4, SESN2, SET, SETBP1, SETD1A, SETD2, SEZ6L, SF3B3, SFMBT1, SFMBT2, SFRP1, SFSWAP, SFT2D2, SGCD, SGCE, SGIP1, SGK1, SGO1, SGPL1, SGPP1, SGSM1, SH3BGRL, SH3BP2, SH3D19, SH3GL3, SH3GLB2, SH3PXD2A, SH3PXD2B, SH3RF1, SH3RF3, SHC3, SHCBP1, SHF, SHISA2, SHISA5, SHISAL1, SHLD1, SHQ1, SHROOM3, SHROOM4, SHTN1, SIAH1, SIGMAR1, SIN3A, SIPA1L2, SIX3, SIX4, SKA3, SKI, SKP2, SLBP, SLC12A2, SLC12A4, SLC12A7, SLC13A3, SLC13A5, SLC16A1, SLC16A12, SLC16A5, SLC17A5, SLC18B1, SLC1A2, SLC1A4, SLC20A1, SLC23A2, SLC24A5, SLC25A13, SLC25A15, SLC25A26, SLC25A29, SLC25A3, SLC25A37, SLC25A6, SLC26A2, SLC26A7, SLC29A1, SLC29A3, SLC2A1, SLC2A10, SLC2A11, SLC2A12, SLC2A5, SLC30A1, SLC30A2, SLC30A7, SLC31A1, SLC35A3, SLC35F1, SLC35G1, SLC37A1, SLC38A1, SLC38A10, SLC38A11, SLC38A2, SLC38A3, SLC38A4, SLC38A6, SLC39A14, SLC39A9, SLC40A1, SLC43A3, SLC44A1, SLC44A2, SLC44A5, SLC45A2, SLC45A3, SLC45A4, SLC49A3, SLC49A4, SLC4A11, SLC4A1AP, SLC4A8, SLC5A7, SLC66A2, SLC6A15, SLC6A4, SLC6A6, SLC6A9, SLC71A1, SLC7A2, SLC7A5, SLC7A6, SLC9D1, SLCO3A1, SLCO5A1, SLF1, SLF2, SLIT2, SLIT3, SLITRK6, SLTM, SLX4, SLX9, SMAD1, SMAD3, SMAD6, SMAP1, SMARCA1, SMARCD1, SMARCD2, SMARCD3, SMC2, SMC4, SMC5, SMCHD1, SMIM14, SMO, SMOC1, SMPDL3A, SMTN, SMTNL2, SMURF1, SMURF2, SMYD3, SNCAIP, SNED1, SNRPB, SNRPF, SNTA1, SNU13, SNX16, SNX25, SNX4, SNX8, SOAT1, SOBP, SOCS3, SOCS5, SOCS6, SORCS1, SORCS2, SORCS3, SORL1, SORT1, SOSTDC1, SOWAHC, SOX5, SOX9, SP3, SP4, SPARC, SPARCL1, SPC25, SPDL1, SPINT1, SPOCK1, SPOCK3, SPON1, SPPL2A, SPRED2, SPRY1, SPRY2, SPSB1, SPSB4, SRC, SRD5A3, SRGAP1, SRMS, SRP14, SRPX, SRPX2, SRRM1, SRSF3, SRSF5, SRSF6, SRSF7, SS18L1, SSBP2, SSTR1, SSTR3, ST14, ST3GAL1, ST3GAL5, ST3GAL6, ST6GALNAC4, ST7, ST8SIA2, STAG1, STARD3NL, STARD5, STEAP2, STIL, STIM2, STK17A, STK17B, STK38, STK38L, STN1, STOM, STOX2, STRA6, STRADB, STRIP2, STX19, STXBP5L, STXBP6, STYK1, SUB1, SUCNR1, SULF1, SUN2, SUSD1, SUV39H2, SV2B, SVEP1, SWAP70, SWT1, SYDE2, SYNE2, SYNJ2, SYNPO2, SYT10, SYT16, SYT6, SYT7, SYTL1, TAC1, TACC3, TADA2A, TAF15, TAF4, TAFA3, TAGLN, TAPBP, TASOR, TASOR2, TBC1D2B, TBC1D30, TBC1D31, TBC1D7, TBC1D9, TBCCD1, TBL1X, TBX22, TCF3, TCF7L1, TCF7L2, TCHP, TCTN3, TDP1, TEAD3, TEF, TEKT1, TEKT2, TENM2, TENM3, TENM4, TENT4B, TERB1, TERF1, TERT, TET1, TEX11, TEX30, TFAP2A, TFAP2C, TFAP4, TFCP2, TGFB2, TGFB3, TGFBI, TGFBR2, TGIF1, TGIF2, THADA, THBS1, THBS4, THSD1, THSD7A, THSD7B, THYN1, TICAM1, TICRR, TIMM44, TINAGL1, TIPE1, TJAP1, TJP2, TJP3, TK1, TKT, TLE2, TLE5, TLK1, TLL1, TLN1, TM4SF1, TM4SF18, TM4SF19, TM9SF4, TMC6, TMED3, TMEM106C, TMEM108, TMEM132C, TMEM132D, TMEM150A, TMEM150C, TMEM164, TMEM165, TMEM178B, TMEM200B, TMEM200C, TMEM204, TMEM229B, TMEM231, TMEM237, TMEM243, TMEM263, TMEM38B, TMEM50A, TMEM71, TMEM72, TMEM94, TMPO, TMPPE, TMX4, TNC, TNFAIP2, TNFAIP6, TNFRSF11A, TNFRSF11B, TNFRSF1A, TNFSF10, TNIK, TNK2, TNRC18, TNS1, TNS3, TOGARAM1, TOP1, TOP2A, TOP2B, TOP3A, TOPBP1, TOPORS, TOX, TP53I11, TP53INP1, TP53RK, TPD52L1, TPGS2, TPR, TPX2, TRA2A, TRAF4, TRAF5, TRAIP, TRANK1, TRIL, TRIM13, TRIM14, TRIM24, TRIM25, TRIM9, TRIP4, TRPC3, TRPC5, TRPC6, TRPM1, TRPM3, TSC22D1, TSHZ3, TSKU, TSLIG3B, TSPAN12, TSPAN18, TSPAN4, TSPAN6, TSPOAP1, TSSC4, TST, TTC21B, TTC38, TTC7A, TTF2, TTK, TTLL11, TTPAL, TUBA3E, TUBAL3, TUBGCP3, TUSC3, TUT4, TXNDC16, TXNDC5, TXNRD1, TYMS, U2AF1, UAP1, UAP1L1, UBA2, UBA7, UBE2C, UBE2T, UBTF, UBXN2B, UBXN7, UGDH, UGGT2, UGT8, UHRF1, UNC119, UNC5A, UNC5B, UNG, URI1, USH1C, USP12, USP13, USP3, USP36, USP40, USP42, USP43, USP44, USP53, USP54, USP6NL, UST, UTP25, UTS2R, VAMP1, VANGL1, VANGL2, VAPA, VASH1, VASH2, VASN, VAT1, VAV2, VAV3, VCAN, VEGFA, VEPH1, VIPR1, VIPR2, VNN1, VPS37B, VRK2, VSIG10, VSTM2B, VSTM2L, VSTM4, VSTM5, VWA5B2, WASF3, WDHD1, WDR19, WDR31, WDR33, WDR35, WDR76, WDSUB1, WEE1, WFDC1, WFIKKN1, WHRN, WIPF1, WNK2, WNT2B, WNT5A, WTIP, WWC2, WWTR1, XBP1, XK, XPC, XRCC5, XRN2, XYLB, XYLT1, XYLT2, YAP1, YBEY, YDJC, YLPM1, YTHDC1, ZBTB11, ZBTB14, ZBTB2, ZBTB20, ZBTB39, ZBTB41, ZBTB47, ZC3H11D, ZC3H12C, ZC3H13, ZC3H3, ZC3HAV1, ZC4H2, ZCCHC14, ZCCHC24, ZDHHC12, ZDHHC20, ZDHHC21, ZFHX3, ZFHX4, ZFP36L1, ZFP36L2, ZFYVE27, ZHX2, ZMYND11, ZMYND8, ZNF236, ZNF292, ZNF326, ZNF341, ZNF362, ZNF385C, ZNF385D, ZNF395, ZNF423, ZNF462, ZNF488, ZNF512, ZNF521, ZNF536, ZNF592, ZNF609, ZNF710, ZNF740, ZNF827, ZNF830, ZNFX1, ZNHIT6, ZNRF2, ZRANB3, ZWILCH
